Paper: PMC10134547
Gene lists read by software from the paper's tables and supplementary files (Rummagene). Names were converted to human gene symbols, whatever the organism studied; row order is not kept.

Column: 40478_2023_1563_MOESM1_ESM.docx-7-Gene
Caption: The genotyping platforms used by each cohort are listed in the respective studies [**1**]  Additional file 1. Supplementary tables and figures
Genes (5): PTDSS1, SDC2, TSPYL5, MTERF3, CPQ

Column: 40478_2023_1563_MOESM1_ESM.docx-15-Gene
Caption: The genotyping platforms used by each cohort are listed in the respective studies [**1**]  Additional file 1. Supplementary tables and figures
Genes (5): RRAS2, CALCB, COPB1, CALCA, INSC

Column: 40478_2023_1563_MOESM1_ESM.docx-17-Gene
Caption: The genotyping platforms used by each cohort are listed in the respective studies [**1**]  Additional file 1. Supplementary tables and figures
Genes (14): BIN1, CLU, APH1B, SLC24A4, CR1, ABCA7, SORL1, UMAD1, TSPAN14, ACE, HLA-DQA1, FERMT2, APP, ABI3

Column: 40478_2023_1563_MOESM1_ESM.docx-18-Gene
Caption: The genotyping platforms used by each cohort are listed in the respective studies [**1**]  Additional file 1. Supplementary tables and figures
Genes (76): KLF16, ADAMTS1, TREML2, UMAD1, TREM2, CTSH, SORT1, SHARPIN, EED, CTSB, PRKD3, CLU, CLNK, MINDY2, RBCK1, ACE, FERMT2, SLC2A4RG, APP, MYO15A, RASGEF1C, ANKH, PRDM7, HLA-DQA1, HS3ST5, TNIP1, PTK2B, COX7C, SEC61G, TPCN1, JAZF1, SLC24A4, ADAM17, USP6NL, MS4A4A, SPI1, SIGLEC11, MAF, SNX1, ABI3, WDR12, IL34, UNC5CL, CD2AP, LILRB2, BIN1, IDUA, BLNK, BCKDK, RHOH, TSPOAP1, CASS4, SCIMP, ICA1, PLCG2, APH1B, ABCA1, EPHA1, EPDR1, SORL1, WNT3, NCK2, MME, ANK3, TSPAN14, INPP5D, TMEM106B, ABCA7, SPPL2A, WDR81, PLEKHA1, SPDYE3, GRN, FOXF1, CR1, DOC2A
